Paper: PMC12328365
Source: Rummagene, which extracts columns of genes from supplementary tables. Genes are given as human symbols even where the study used another organism, and not in the table's order.

Column: Table1.docx-0-Gene_Symbol
Genes (103): ABCA3, ABCD1, ABCD3, ACACA, ACADM, ACADS, ACADVL, ACOX1, ACOX2, ADIPOQ, AKR1D1, ALB, ALDH3A2, ALOX5, AMACR, APOA1, APOB, APOE, BAAT, BCKDHA, BCKDHB, CBS, CD36, CETP, CPT1A, CPT2, CYP1A1, CYP1A2, CYP2C19, CYP2C9, CYP2D6, CYP2E1, CYP3A4, DDC, ELOVL1, ELOVL2, ELOVL4, ELOVL5, ELOVL6, ELOVL7, FA2H, FAAH, FABP1, FABP12, FABP2, FABP3, FABP4, FABP5, FABP6, FABP7, FADS1, FADS2, FADS3, FAR1, FASN, FFAR1, FFAR2, FFAR4, GAA, GCDH, GGT1, GNE, HADH, HADHA, HADHB, HNF4A, HSD17B4, IL6, INS, INSR, LDLR, LEP, LIAS, LIPA, LIPC, LIPE, LPL, MMACHC, MTHFR, MTR, MTTP, NR1H4, OTC, PAH, PHYH, PNPLA3, PPARA, PPARD, PPARG, PTGS2, SCD, SLC10A2, SLC17A5, SLC19A3, SLC22A5, SLC25A20, SLC27A1, SLC27A2, SLC27A4, SLC27A5, SMPD1, SREBF1, TNF
